Paper: PMC11483602 (part 1 of 3)
Source: Rummagene, which extracts columns of genes from supplementary tables. Genes are given as human symbols even where the study used another organism, and not in the table's order.

Column: CTM2-14-e70061-s008.xlsx-T_and_NK_cells-Unnamed_6
Genes (1946): RHOF, ARHGEF12, PAXX, CTSD, THOC7, NCOA7, ZNF267, MT-ND5, SRGN, SLFN12L, ROMO1, ZNF106, TRABD, RGS2, SYT11, GLIPR2, TSPYL2, ZNF331, CD3G, BACH2, PRDX6, KANSL1, PSMD8, LBH, GZMK, TAOK1, RPL26, CYLD, RPL5, CD70, SLK, SPPL2A, RAB29, YWHAH, UHMK1, NOP58, ARID4A, TPM4, AKNA, RIN3, CSRNP1, TXN, MAFF, RPS21, RPS19, DGKZ, PDE4DIP, RPLP2, JOSD1, MAPK1, EAPP, ST8SIA1, LSM5, AOAH, HSPE1, ADI1, COPS9, GALNT2, TUBB4B, HPCAL1, UBXN1, CCDC59, ISG20, CCL3, CARD16, STK24, HNRNPH1, TRIM13, GBP1, ORMDL1, OGT, ITM2C, TRA2B, SRSF5, HNRNPU, PSMA7, RASSF1, PSMC2, PARP11, CHD8, PCMTD1, CD8B, RANBP1, NDFIP1, C1orf56, MT-ND2, SPN, MT2A, TOP1, SEC11A, ARGLU1, BPTF, RPS14, RPS17, ICA1, PSMB10, OXNAD1, NCK2, SYPL1, CAB39, GLUD1, AGPAT3, BRI3, CCM2, HLA-F, COMMD6, LYSMD2, SCML4, CD55, DDX3Y, S100A4, ABI2, UBALD2, RPL37A, CPNE7, NME1, ECE1, IL27RA, HSP90AB1, FYB1, SON, RGS1, REEP5, FTL, UTRN, PNISR, PRDX3, TAGAP, PFN1, PDIA3, SOCS1, ARPC1B, IL18R1, IRF2, UFC1, THEMIS, ATP5MG, NICOL1, ABCB1, BDP1, GPX1, MDM2, UBL5, RABGAP1L, GATAD1, JAML, MYL12B, PLSCR1, SRRM2, PRKCB, ARL4C, LCP2, ACSL4, SEC61G, GALM, EIF5A, RFLNB, HBP1, PDCD4, RPL9, TUBB2A, KLRG1, PAG1, GABARAPL1, TMEM50A, TAOK3, CD82, CISH, PELI1, APEX1, MGAT1, ANKRD37, CIRBP, APOBEC3C, CTSL, RTN4, SEC61B, KAT2B, IL7R, RSRP1, ZFP36L1, CD40LG, ACAA2, JPT1, TRPS1, CD79B, BOD1L1, SEM1, REXO2, CITED2, COX8A, RILPL2, SRGAP3, ARAP2, TTC3, QKI, ATG12, SKIL, TBC1D4, MAT2B, RALA, TRADD, DNTTIP2, HLA-DPB1, VPS13C, METRNL, PURA, TIAM1, SPCS1, LMNB1, MYO1F, TRIM8, MTHFD2, DBI, MINDY2, PLEKHA2, ATP5ME, APMAP, CTSW, ZAP70, SMC5, RSL1D1, TMSB10, SH3BGRL3, PNN, CAPG, TXNDC17, FOS, ENO2, NDUFB2, RNPEPL1, MXI1, SMAD7, EMB, STOM, STK10, RSAD2, BCL2L11, DPYSL2, ARL6IP5, CCL20, BICDL1, SAP30, TRIM14, LIMS1, OCIAD2, NUFIP2, PRP4K, MT-ND3, CTSA, ARHGAP9, ZBTB20, PTPN1, BCL6, GOLGA8A, TPP1, MYO5A, PDE4D, CD7, AP3S1, CD38, TMA7, NEU1, CALM3, PABPC1, CD300A, MYCBP2, RPS8, CCDC66, RGCC, RPL7A, MX1, SLC2A3, PIK3R1, DDX60, MT-ND4L, FMNL1, NAMPT, KDELR2, EEF1D, MED13, DYNLL1, TRAT1, CASP3, CSK, PHLDA1, TRANK1, PRRC2B, BCL2L1, HLA-DRA, SNU13, MTIF3, CHMP2A, FCER1G, ACAP1, ATP5MK, MT-CO3, ANXA7, TRIM38, CIB1, ARID5B, IFITM1, SMS, VEGFB, PDIA6, RPS28, LUZP1, BBLN, NDUFB4, TSHZ2, EIF3F, ACTR2, SCML1, MT-ND1, MMP24OS, MYDGF, BTN3A3, TRIM69, HNRNPAB, EPB41, KMT2A, AGO2, AIF1, CHD4, KDM3A, PGAM1, PSMA2, PTPN6, RPL21, CLNS1A, RALBP1, BTN3A2, C21orf91, PTPN22, EIF4A1, TENT5C, ODF2L, UBAC2, SAT1, SFT2D1, HIF1A, TXNIP, ANXA2, JUNB, CCSER2, USP18, TNFRSF1B, CD6, SPOCK2, PPA1, SIGIRR, FAM111A, SPATS2L, PRR5, RHBDD2, PTP4A2, CEMIP2, PEBP1, CD53, SMC6, DESI1, GPR155, TPR, TENT5A, TAB2, SNRPE, RHOH, RPL36A, SPTAN1, TRIP12, ERH, CPEB4, LAYN, ID2, LAMTOR5, MDM4, TTC38, ST3GAL1, CREM, PRRC2C, GADD45B, HMGB2, FAM53B, PBRM1, UPP1, OGA, TCEA1, RNF149, NSMCE3, RPL27A, UBA6, HSBP1, ANKRD17, GPR65, CCL5, MIS18BP1, HMGB1, RPL23, MAML2, UCP2, GLTP, LGALS1, ASXL2, EOMES, ARF4, OSTC, H2AZ1, XCL1, SEC14L1, ARF6, PSMA4, ATRX, MIIP, GBP2, FLT3LG, PSMD14, ATOX1, CMC1, CLDND1, EEF2, GNG2, ID3, MORF4L1, GAPDH, NDUFC2, ABLIM1, UBC, TMEM109, SETD2, UXT, KMT2E, MSI2, SACM1L, EIF4G2, IFI16, COX17, FCGR3A, MZT2B, MCL1, UBE2H, LDLRAP1, NOL7, PPIB, GLCCI1, IL12RB2, SERPINB6, RNF19A, RIGI, NDUFC1, REL, ZNF683, MAPKAPK3, IFI35, SNX6, CEP78, PSMB6, RNF167, SYNRG, EVL, BIRC3, PLEKHA1, MGAT4A, PCSK7, RIF1, LYPLA1, RPS26, COX5A, PCED1B, STAU1, RPL8, BAZ1A, ATXN1, CCL3L1, ICAM3, SH3BP5, NCOR2, CAPN2, BAZ2B, RACK1, C1orf162, ZMYND8, FTH1, RBX1, SLC41A1, GIMAP4, LEF1, HIVEP1, ZNFX1, ZNF276, IMP3, ZC3H7A, DOK2, ITGB7, AREG, EGR1, TNFRSF18, IFITM3, HDAC7, TSPO, FOXP3, TRIM22, NUDCD2, MATK, EIF2AK2, IDI1, SUMO2, DUSP2, WIPF1, DNAJC1, PPP1R12A, ANXA5, GIMAP2, OAZ1, HILPDA, SATB1, HERPUD1, SCP2, DUSP16, IRF2BP2, SDF2L1, GPR174, RPS6KA5, EXOSC9, KLRB1, GSDMD, CTSB, STAT1, NASP, FCRL3, DUT, RCSD1, LINS1, LDHA, PLIN2, RGS16, RPL15, UFM1, PSTPIP1, SIAH2, CRTAM, KMT2B, USP48, NFKB2, PRELID1, SYTL1, ADD3, MBD2, RPS20, SH3KBP1, CCR5, DDX3X, RPL12, ZYX, CEBPD, SDF4, UBE2B, GABPB1, ARFGAP3, BCL7C, SLFN5, CDKN1B, PYHIN1, RBM17, GPI, MYADM, PYCARD, ANKIB1, RNF213, KIAA0319L, NELFCD, ZBP1, ZBTB1, SMIM26, GATA3, NUB1, EIF3L, PARP10, SLC12A6, CHD9, POLR2I, HUWE1, RNASET2, PRDX5, SP100, SC5D, MT-CO2, KLRF1, RASGRP1, EHMT1, TRA2A, CASP1, SMARCC1, IL12RB1, NSA2, HPRT1, UBA52, VMP1, ZC3H12D, GCNT1, SMDT1, SPG7, TTN, PFKP, LMO4, ANKRD10, ITGAE, COX5B, C1orf21, HP1BP3, BIN1, DOCK10, NIBAN1, GLIPR1, SLC5A3, PRDM1, PFDN5, B2M, IP6K2, ADAM10, SOCS3, KMT2C, SRA1, MYO9B, CAMLG, RAB27A, TFDP2, PARP8, SLC39A10, YWHAQ, PMF1, ZNF292, RETREG1, CAST, SMG1, CHD3, DNAJA2, RPL14, UGP2, IL32, NDUFB9, LYAR, VCP, MAP4, HNRNPR, VDR, H3-3A, RPS11, NGLY1, LFNG, PPP1R15A, CASP4, RPL38, CCT6A, DYNLT1, PRR5L, TXNRD1, SESN3, PPP4R2, RPL41, XAF1, TMED2, ZNRF1, GSTO1, SF1, C16orf54, BZW1, PHACTR2, ATM, LTA, SF3B1, MTFP1, BMAL1, ETV7, ACTG1, SUB1, CSKMT, FASLG, TMEM134, TNFSF13B, MT1X, SRPK2, ST3GAL5, FGR, HLA-B, CCDC85B, TCF7, GZMA, PITPNA, IRS2, SYNGR2, ITPR1, KLRD1, ARHGEF3, LPIN2, PA2G4, PSMD1, RPL10, TRIB1, NDUFV2, CFL1, CD47, KRAS, KIAA0040, SLC38A2, TNRC6B, CDKN1A, RPL17, PTGDR, H4C3, EEF1A1, SERF2, HDDC2, ARID4B, S1PR5, LAX1, SRSF7, LIMA1, INPP5D, CFDP1, ZRANB2, CMPK1, RPL36, PLAAT4, PHPT1, TNFSF10, FABP5, IFI6, PSMB3, ANKRD13D, RPS16, MYL6, TRAF1, SSR4, TNIK, HSPH1, SHFL, CLTC, RPS25, PPP1R14B, EIF4B, TOX2, CCDC69, CYTH4, GALNT1, MX2, RPL37, TMEM243, ALKBH5, PREX1, SRSF3, IFIT5, TOMM20, ZFP36L2, NCOA1, CX3CR1, TNFSF12, CD74, MAP2K2, H1-3, TANK, RESF1, ERBIN, NIN, PTPN12, RNF181, NAP1L1, PHF11, MTPN, SETX, DNAJC15, WNK1, ICAM2, MBP, ICE2, CAND1, HDIP1, IFNG, CASK, HERC5, BCL11B, COQ7, GTF3C6, CKLF, SEC11C, FOSB, CHCHD10, NR3C1, IRF7, CD226, C12orf75, PFKFB3, CRIP1, LASP1, RAB33A, CSNK1A1, SYTL3, SP110, SMG6, TULP4, TRIM25, CXCR3, HLA-C, FAM184A, HADHB, ZC2HC1A, APOBEC3G, RBIS, RBBP6, SIRPG, TBCA, KDM2A, GADD45G, TMEM123, RAB2A, INPP5F, TSC22D1, FCRL6, MT-ND6, RNASEH2B, ATXN7L3B, RPL24, LAP3, GMFG, RFTN1, RPS18, SPCS2, TBC1D1, COMMD3, PKN1, IL4R, GK5, REST, SARAF, CEP57, CCDC71L, METTL8, ITGA4, SELENOM, NACA, UBR2, GK, MRFAP1, RANBP9, ITGB2, TNFRSF9, RPL3, AP3M2, TRAM1, HAVCR2, TRAF5, ZFYVE28, TNF, PTGES3, SSR3, ARL4A, SNX10, BAX, PNPT1, RPL28, SLA, PRDX2, TBL1XR1, LPXN, PSAP, AQP3, KRTCAP2, NUCB2, MORC3, SQSTM1, SNX9, ARLN, SLC16A3, SAR1B, GPRIN3, SAMD9, PCNX4, IKZF4, RPS13, ASAP1, ANAPC16, OAS3, LNPEP, VASP, STAT4, FNDC3A, FERMT3, TPM3, SELPLG, PSMB8, IQGAP1, SKAP1, DUSP1, ACTR3, FAM89B, PHF19, TOMM7, CDK12, NR4A2, TYROBP, UBE2D3, BIN2, IFI27L2, ARHGDIB, BCL3, S100A11, IVNS1ABP, ELK4, LY6E, ZNRF2, PICALM, CYRIB, RBMS1, PRDX1, CAPZA1, ERGIC1, TTC39C, SCAND1, SH3GLB1, ATP13A3, RPLP1, SFXN1, BCL2, ELF1, MEF2D, POMP, CDK2AP2, ATP2B1, PTTG1, TGFBR3, XRN1, SCO2, GBP5, OTULIN, SLC20A1, PSME2, TUT7, HCST, PDK1, LMAN1, CCL4, VAMP5, SUSD6, HNRNPA3, MALT1, NKG7, RPL39, CAPNS1, PMAIP1, TCF25, SPATA13, HOPX, STARD7, PRKCA, GRSF1, SH3BGRL, DDX17, AKAP5, ELK3, CBX3, YWHAE, H1-10, CASP8, SEMA4D, UBR5, GRB2, E2F3, RTKN2, PRF1, EZH2, RPL13A, H2AZ2, RPS7, DNAJB9, SIT1, CD59, SLC9A9, TBCB, RB1CC1, CLEC2D, TRABD2A, IGF2R, PPIA, ARHGAP30, EIF3A, PPP2R5C, PDE3B, PSIP1, TES, ATF7IP, LBR, PARP14, MXD4, YBX1, TIMP1, SEPTIN7, NDFIP2, PTPRJ, WAPL, HERC6, DGKH, HINT1, HOOK3, CSDE1, UBE2L6, RPS27A, RAB21, STAM, VCF1, ADGRG1, LPP, PIP4K2A, PSMA5, ZCCHC2, CDK13, SCAMP2, SNX5, HAPLN3, LDLRAD4, EEF1B2, RPL23A, ISCU, BST2, TRIM56, UBE2Z, IFNAR2, ANKRD36C, MLKL, NFAT5, RALGDS, ARHGAP5, STARD3NL, NFE2L3, AHR, IPCEF1, F2R, PIK3IP1, ENO1, S1PR4, NDUFA6, HSP90AA1, RPL11, COXFA4, TNFSF14, BTF3, CDC42SE1, UQCRFS1, HPGD, PARVG, USP12, OTUD5, CD28, DDX18, TAP1, MFHAS1, OAS2, XCL2, ACP5, HELZ2, F5, ALKBH7, STING1, DTHD1, CCDC88B, ANKRD11, IL6R, MLLT6, SAMHD1, PLP2, MAP3K1, YPEL5, RPL31, CTSZ, CD247, SOD2, SLC16A1, TUBA1B, GUK1, SSBP3, S1PR1, VDAC1, RASGEF1B, PCGF5, SYNE2, ARPC2, HNRNPK, NARF, FXYD5, RNF166, PAICS, C6orf62, CCL4L2, CD48, CHST11, PALM2AKAP2, BTG3, ATP5MC2, PTTG1IP, TYMP, GALNT10, ARHGAP25, NAA50, AGFG1, CD2AP, SH2D1A, LPCAT1, UBB, RGS10, EIF3H, ARHGEF6, VIM, RAP1A, ZNF107, PARP9, MAP3K2, ZFAND5, ORAI1, UBE2N, ETV6, PTPN7, TLE3, SP140, COX7C, AHNAK, CLIP1, CLIC1, HECA, CACYBP, CST7, OSTF1, HSPA1B, FKBP5, HEXIM1, TMED9, LAPTM5, GOLGA8B, JARID2, ZBTB7B, KLF6, RPS6KA3, PTPRC, RPL10A, VAMP8, NDUFB8, RCAN3, CXCR4, RPSA, BCL9L, SLC25A36, SLC25A6, SENP6, GCHFR, DAPP1, ENTPD1, KAT6B, ZFP36, LMNA, SNRPG, PPP1CB, CTLA4, RPL18A, EML4, IL10RA, FBL, FNBP4, CDC42EP3, THEM4, ARPC5L, CD5, MIF, RHOA, ARHGAP18, RPS12, HSPD1, PLAAT3, RNF145, CCND3, WDR74, GPSM3, GOLGB1, STN1, KDM5B, ATP5IF1, DIP2A, DIAPH1, NFKBIZ, ATP2A2, EFHD2, BBX, VCL, PRKX, TAPBP, TBC1D2B, SERINC5, TPI1, RPL6, PRSS23, SLC3A2, NT5C3A, RPS27, NCOR1, CD99, DDX60L, YPEL2, UQCRC2, RPS2, TAF1D, LCP1, ITGAL, STX17, GADD45GIP1, PTGER4, HERPUD2, GPBP1, GZMM, ARPC3, LSP1, RPA2, TMEM259, TESPA1, CELF2, APLP2, RAP1B, FKBP11, TNIP3, SFPQ, TUT4, PSMD11, ELOB, TPT1, WSB1, HOXB2, CYB561D2, NSD3, NAP1L4, VOPP1, CALR, HLA-DRB1, FYN, GNPTAB, MCUB, XBP1, PTPRE, EIF2S2, ARF1, UBE3A, LRRFIP1, KLRC2, PIM1, UBE2A, UBE2D2, CCDC186, CD2, IL6ST, SLC25A3, MYBL1, WDR54, SH2D2A, RYBP, DNAJA1, SYNE3, COMMD7, SPTBN1, RHOG, RAPGEF1, PTEN, AP1S2, MSL3, XRCC5, TFRC, DUSP4, SPRY2, PRKAR1A, TM9SF2, GZMH, CCDC50, RPS19BP1, CD27, ANKRD44, DSTN, PHF3, HIVEP3, CISD3, DNAJB1, CPM, HNRNPA2B1, GTF3C1, INPP4B, S100A10, GTF3A, PARK7, NCR3, CXCL13, RPS15A, CIRSR, TNFRSF4, GYG1, DNAJB14, RUNX3, LYST, UBE2R2, PLAC8, CHST12, ZNF207, MACROH2A1, CD52, S100A6, CAPZB, CDK6, YIPF5, IFI44L, LEPROTL1, ST13, STIM2, CYBA, HLA-DPA1, UBE2G2, ZNF706, H2AX, CD164, STK17A, PKM, MYL6B, SPEN, SPAG9, HM13, RBM38, MICAL2, TIGIT, CHMP5, POLR2H, VEGFA, STK17B, KDELR1, RAB8B, AP2B1, B4GALT1, SQOR, EIF4E, NEMF, UBE2F, PRDM2, TXNL1, ZNF148, KDM6B, JMJD1C, SUMO1, SEPTIN6, G3BP2, PRKCH, FLOT1, DNPH1, PIM3, CHORDC1, IKZF3, IL2RA, NPTN, CUL9, WDR1, OST4, TMEM167A, BRD10, STAT3, FLNA, ELMO1, TBCD, LAT2, ARRB2, PSME1, CBX5, KIAA0232, EIF3E, HLA-DQB1, RAB11FIP1, CREBRF, PIM2, MT-CYB, TRAF3, RPS15, SIRT7, ZBTB25, RPS6KA1, AHI1, RDX, RPS9, CD8A, PTPRA, ITGB1, TAGLN2, NFATC2, RAC1, GNG5, SLC35E3, PRNP, OSER1, RPL4, CREB3L2, NCOA3, FAU, SMARCA5, RLF, DDX24, SYNE1, RASAL3, PARP4, FOXO1, CMIP, SERBP1, AKAP13, MIDN, IKZF2, STAT2, NEDD9, SAMD9L, PRKACB, EIF1, SAMD3, JMY, FCMR, MAL, RPS10, LAIR2, CD46, INTS6, ATP5MF, ELOVL5, ANKRD12, TOB2, IL2RB, HLA-A, PSMB1, RBM39, HSPA5, PLEK, NSD1, SKAP2, TUBB, RPS5, REV3L, VCAM1, MPHOSPH8, LTB, PHKB, EIF3J, BLOC1S1, EIF4G3, ANP32B, UBE2S, CD44, CORO1B, PCBP1, SAMSN1, ZNF644, ZBTB7A, TRIM44, LEPROT, PHTF2, RAB9A, POLR2L, DTX3L, NLRC5, TET2, CLIC3, AKIRIN2, RPS3A, TC2N, TGFB1, ADAR, SSR2, SORL1, GLUL, RPS3, ARRDC2, NUDT5, NR4A1, CTDSP1, NOP53, CERK, RPS29, CYTH1, DEK, YPEL3, MBNL1, SEC62, IL1R1, TLK1, PTPN4, LGALS9, POU3F1, PHF14, CCNI, RBCK1, RPL36AL, ECH1, USP15, SELENOT, ANP32E, TMSB4X, ZBTB38, IFIT3, CDKN1C, SMAP1, BNIP3, ADGRE5, RORA, BHLHE40, RUNX1, IFIT1, HADHA, PCM1, CCND2, NHERF1, GFOD1, PAK2, NFKBIA, MCTP2, TAX1BP1, NKTR, RASA3, MOB3A, MIEN1, STK38, ASXL1, EP300, AFTPH, MT-ND4, TSPAN5, HSPB1, KLRC1, MKRN1, CNOT6L, HLA-DMA, TMOD3, ACTB, ABI1, KIF5B, TSC22D3, TRIB2, CMPK2, DDHD1, PARP12, ZMYM2, CTNNB1, SOX4, SMC4, ZEB2, CYTIP, SUN2, IQGAP2, ST8SIA4, PMVK, CXXC5, SRI, IFIH1, GRAP2, GADD45A, HTATIP2, ZDBF2, CCDC141, TSEN54, ITM2A, CGAS, JUN, CTSS, NPM1, PPM1G, CEBPB, PLEKHF1, GBP4, ATP5F1E, GPR171, IRF1, IFIT2, CHMP1B, NFKBID, RSL24D1, MPG, GPR183, EPSTI1, ETV3, HNRNPC, TGOLN2, BATF, CEP350, YWHAB, CFLAR, PHC3, ANXA1, JAK1, VDAC2, PTPN2, AKAP9, PDE4B, DNMT1, UBL3, PPP3CA, SSBP4, ADRB2, SHISA5, DUSP5, RPLP0, NOSIP, TBC1D10C, CD4, BTG1, GSPT1, TOX, CCNG2, VKORC1, NDUFB7, RASGRP2, RRBP1, GSTP1, COX20, BTN3A1, NABP1, MAP1LC3A, CD63, RPL32, IDS, ARPP19, KLF2, HELB, MLLT3, IFI44, MDFIC, NCF4, BRK1, STK4, IRF4, ARID1B, EZR, MAP2K3, DYNC1H1, P4HA1, RHOC, DHX36, LPGAT1, FKBP1A, CCR7, MT-CO1, DENND2D, CD3D, ATP5F1A, PPP1R18, FGFBP2, RGS19, RNF139, STMN1, DMAC1, RPL35A, EED, MESD, CD84, ZEB1, CD58, FOXN3, FOSL2, PNRC1, PRPF38B, DDX39B, ATP6V0E1, CD69, DCPS, CTNNA1, MACF1, ANKZF1, AKAP11, KLF3, FRMD4B, MAGEH1, BAZ1B, SELENOK, CEP85L, RPL35, RPL19, CISD2, CAMK4, CALCOCO2, ATP1B3, PDCL3, RAB10, SLC4A7, FANK1, COX4I1, ATP5MC3, GNAI2, MAN1A2, IL1R2, RNMT, GNB1, HELZ, FAM107B, SELENOS, FNBP1, UQCRB, HLA-DRB5, MRPS6, CAPN12, PSMG2, PLEC, TXK, TNIP1, HSPA1A, B3GNT2, RPL18, SLAMF7, NFKB1, NDRG1, P4HB, MYH9, HAX1, AAK1, DGKA, RPS6, IER5L, AP2S1, RPS23, TAP2, HMGN3, ACOT9, PAFAH1B3, ACTN1, BRD2, PTMS, MYL12A, TBX21, PIH1D1, TMEM258, ZNF281, MAF, ADAM8, CSF1, FAS, RSBN1L, SPON2, ZC3HAV1, SMARCA2, NUCLEOLIN, TNFAIP8, USP34, MAST4, CREBZF, DHRS7, ITGA1, EEIG1, PLEKHO1, ACTN4, LGALS8, RIPOR2, PTPN11, NOP10, STAMBPL1, RABAC1, ANKRD36, RBM33, ICOS, GIMAP1, SMCHD1, CD96, ASH1L, OASL, ZFC3H1, CTSC, C1GALT1, HLA-DQA1, CFAP36, RPS27L, TNFAIP3, RPL34, ADRM1, ALOX5AP, RAB3GAP1, ISG15, PDCD7, DDIT4, IL2RG, RBM6, CCDC88C, C1QBP, TLN1, SLC75A1, CDV3, HSP90B1, SEPTIN11, ABHD17A, GPX4, ZBTB24, CNBP, RBPJ, ZNF638, SUZ12, EIF2S3, LITAF, RBM25, RPS4Y1, JMJD6, DRAP1, OAS1, DYNLRB1, PSMB9, SLFN13, CRADD, KIF20B, PPM1K, P2RY10, TTC14, ARPC5, RPS4X, EBP, ABI3, C12orf57, CBLB, RHEB, WDFY1, KCTD20, RNF7, CMC2, TNIP2, CCDC167, HMGN1, CMTM6, OGFR, LDHB, HIVEP2, FUS, IKZF1, FAM162A, APOL6, RPL13, TNFRSF25, DAD1, LAG3, TDRD3, BTG2, SMURF2, FAM120A, CDKN2D, SMAP2, ERO1A, NINJ1, DOCK8, IRF9, PBXIP1, KPNB1, ETS1, GOLGA4, SNX3, MIB1, GNLY, TLE5, EMP3, TRAF3IP3, GCC2, PDCD1, NFE2L2, GYPC, CD83, PTMA, RPL27, NMI, CCDC107, IDH2, TPST2, DZIP3, RPS24, SYTL2, ETNK1, CALM1, RPL29, CXCR6, CBX6, HNRNPLL, MBD5, GGA2, DCP2, CD81, RNF187, SLF1, RNF125, SMC3, PTK2B, RPL7, CLTA, LAPTM4B, COTL1, TMEM154, CCDC12, SOD1, CLEC2B, NXT1, PTGER2, PRMT2, USP28, TGIF1, N4BP1, DARS1, UXS1, POU2F2, HSH2D, RAB8A, SELL, BNIP3L, BSG, RAP2B, PITPNC1, CAP1, CHD1, ITGA6, PPP1CC, ATP5PO, MYO1G, IER3, VAMP2, TMEM14B, RPL22, BACH1, CHN1, ANP32A, SGMS1, SERPINB9, SLAMF1, IFITM2, DYNC1I2, SIRAL2, SBDS, ARPC4, IER2, TMEM14C, LGALS3, HSPA8, NDUFS5, TLE4, RPL30, MSN, CDC42, GLRX, AGTRAP, SERP1, PPP1CA, IL21R, GZMB, PGK1, FOXP1, GIMAP7, N4BP2L2, ZNF652
